Gene lists read by software from the paper's tables and supplementary files (Rummagene). Names were converted to human gene symbols, whatever the organism studied; row order is not kept.

Genes (628): ABCA1, ABCA10, ABCB1, ABCG1, ACER2, ACP3, ADAMTSL4, ADGRF4, ADIRF, ADORA2B, AFAP1L2, AGO4, ALOX12B, ANGPTL2, ANK1, ANK2, ANO3, ANTXR2, APCDD1, APOE, APOL1, APOL3, APOL6, AREG, ARHGAP18, ARHGAP24, ARHGAP26, ARHGAP33, ARHGEF16, ARHGEF3, ARHGEF35, ARHGEF4, ARL4C, ATG16L2, ATP10D, ATP8A1, AVPR1A, B4GALT6, BAIAP3, BBC3, BHLHE41, BICDL1, BOC, BSN, BTN2A2, C11orf96, C2CD4A, C2orf15, C2orf69, C4BPA, C5orf15, CA2, CA9, CACFD1, CADM2, CALCRL, CALM3, CAMK2N1, CAMK2N2, CAMK4, CAMKV, CAMSAP3, CARD11, CARD14, CARD16, CASP1, CASP4, CASTOR1, CBFB, CBX7, CCDC102B, CCDC68, CCDC69, CCL5, CCL7, CCND2, CD163L1, CD180, CD274, CD74, CDC14A, CDC42BPG, CDCP1, CDH1, CDKN2D, CERKL, CFB, CFI, CH25H, CHIC1, CHMP4C, CHRD, CHRM3, CHST2, CHST6, CISH, CKMT1A, CKMT1B, CLCN5, CLDN23, CLDN4, CLEC2B, CLIC5, CMTM3, CNTFR, COL17A1, COL1A2, COL6A3, CORO7, COX6B2, CP, CPA5, CPED1, CPLX1, CRAT, CRIP3, CRYL1, CSMD3, CTSS, CXCL1, CXCL10, CXCL2, CXCL3, CXCL8, CYP27B1, CYP2S1, CYRIA, DAPK1, DAPK2, DBNDD1, DDIT4L, DDO, DENND2A, DENND2D, DEPP1, DGCR2, DHDH, DHRS9, DIRAS3, DISP2, DLGAP3, DMBT1, DMKN, DMRT1, DOCK4, DRAXIN, DSP, DTNA, DTX3L, DUSP23, DUSP4, DUSP5, DUSP6, DYSF, E2F2, ECM1, EEPD1, EGR2, EHF, ELOVL2, ELOVL4, EPB41L4B, EPCAM, EPHA4, EPHX2, EPHX4, ERAP2, ERBB3, EREG, ERMP1, ERRFI1, ERV3-1, ESPN, ESYT3, ETV4, EXPH5, F11R, F12, F2RL1, FAAH2, FAM110C, FAM167A, FAM171A2, FAM184A, FAM234B, FBP1, FBXL22, FBXO2, FBXO27, FDXR, FGL1, FIBIN, FLT3LG, FNIP2, FOSB, FOXO1, FST, FSTL4, FUCA1, FUT2, FZD10, FZD3, FZD7, FZD8, G0S2, GABRB1, GALNT13, GALNT3, GALNT6, GAP43, GBP4, GCH1, GCHFR, GCNT1, GDF15, GDPD1, GJA5, GJB3, GLCE, GLDC, GLI1, GLRA3, GNG4, GOLGA7B, GPR141, GPR3, GPR39, GPR4, GPR87, GPRC5C, GPRIN3, GRAMD4, GRB7, GRID2, GRIP1, HAS2, HELZ2, HERC5, HERC6, HES2, HESX1, HIC1, HID1, HLA-DPB1, HLA-DQB1, HLA-DRB1, HLF, HMGA2, HMGN5, HOMER2, HOOK1, HOXA1, HOXA3, HOXA4, HOXA5, HPCAL4, HS3ST1, HTR3A, IFI27, IFI44, IFI6, IFIH1, IFIT1, IFIT2, IFIT3, IFITM1, IGFBP6, IGSF1, IGSF8, IL17RD, IL18R1, IL22RA1, IL33, IL4R, IL6, INPP5J, INTS6L, IRAK2, IRF1, IRF7, ISG20, ISLR, ISLR2, ITGA10, ITGA2, JCAD, JPH4, KCND1, KCND2, KCNH3, KCNJ11, KCNK2, KCNMB4, KIF21B, KLRC2, KREMEN1, KRT15, LAPTM5, LARGE2, LAT2, LETM2, LFNG, LGALS9B, LGI3, LGR6, LINGO2, LIPH, LMBR1L, LPAR1, LPAR5, LRATD1, LRATD2, LRG1, LRIG1, LRMDA, LSM6, LYPD1, LYPD3, LYPD6B, MACROD2, MAL2, MALL, MAN1A1, MAP3K1, MAP3K5, MAPK13, MAPK8IP2, MBOAT1, MBP, MCOLN3, MDFI, MGP, MICB, MKNK2, MLPH, MLXIPL, MMP3, MPZL2, MPZL3, MROH6, MST1R, MTMR11, MUC13, MUC5B, MX1, MX2, MYB, MYEOV, MYH15, MYRF, N4BP3, NATD1, NCALD, NDRG2, NECTIN4, NEU4, NFE2L3, NFKBIE, NFKBIZ, NIBAN1, NIPAL4, NKAIN2, NOTUM, NOXA1, NR6A1, NT5E, NTNG1, OAF, OAS1, OAS2, OAS3, OASL, OCLN, ORAI3, OSCAR, PALD1, PAQR5, PAQR8, PARP10, PARP14, PARP9, PCDH1, PCSK5, PDCD1, PDZD2, PFN4, PGAP3, PGF, PGPEP1, PHC2, PHLDA1, PHOSPHO2, PIK3IP1, PIP4P2, PITPNM2, PKIA, PKP2, PLA2G15, PLAAT4, PLAT, PLAU, PLEKHA4, PLEKHA6, PLEKHH1, PLIN5, PLLP, PNMT, PPFIA2, PPM1E, PRDM1, PRDM8, PRG4, PRICKLE2, PRLR, PRR15, PRRG2, PRRG4, PRRX1, PRSS8, PSCA, PTGER4, PTGFR, PTGS2, PTK6, PTPRE, PTPRG, PTPRO, PTPRU, PTX3, PUDP, RAB11FIP4, RAB17, RAB26, RAB8B, RAC2, RANBP3L, RAP1GAP, RAPGEF3, RAPGEF4, RASA1, RASAL1, RASGRF2, RASSF5, RASSF6, RASSF9, RBM47, RBP5, REEP6, RELB, RGS14, RGS16, RGS17, RHBDL2, RHEBL1, RILP, RIN3, RNF125, RNF208, RNF38, RNF43, RNF44, RORC, RSAD2, RSPH9, RUNDC3A, S100A14, S1PR1, SACK1A, SACK1B, SAMD9L, SAPCD2, SATB1, SATB2, SBK1, SBSPON, SCAMP1, SCARA5, SCD5, SCEL, SCNN1A, SDR16C5, SEC14L2, SEMA3A, SEMA4B, SEMA7A, SERPINB3, SERPINE2, SERPINF2, SERTAD4, SFRP2, SGSM1, SH2B3, SH2D3A, SH3KBP1, SH3RF3, SHC2, SHC4, SHISA3, SLC10A7, SLC12A7, SLC15A3, SLC16A10, SLC17A7, SLC1A3, SLC2A4, SLC31A2, SLC35F1, SLC37A1, SLC37A2, SLC38A3, SLC40A1, SLC52A3, SLC67A1, SLC7A8, SLC9A6, SLC9A9, SLCO2B1, SLIT2, SLITRK6, SMAGP, SMOX, SMPDL3B, SNCAIP, SNX30, SOCS2, SOWAHA, SOX13, SOX7, SP140, SP8, SPAG4, SPINK5, SPINT1, SPINT2, SPN, SPOCK3, SPP1, SPRY1, SPRY2, SPRY4, SPTBN4, SREBF1, SRPX, ST6GALNAC1, ST8SIA4, STARD10, STEAP1, STING1, STK32A, STMN3, STRADB, STX1B, STYK1, SULF2, SVEP1, SYNE3, SYP, TBX15, TBX2, TCEA2, TCF7L1, TENT5C, TGFBR1, TGFBR2, THSD7A, TIMP1, TIPE1, TJP3, TK2, TMC5, TMC6, TMC8, TMEFF2, TMEM100, TMEM145, TMEM150C, TMEM151A, TMEM154, TMEM190, TMEM198, TMEM200A, TMEM37, TMEM45B, TMEM51, TMEM87B, TNC, TNFRSF10A, TNFRSF14, TNFRSF1B, TNFRSF9, TNFSF10, TNFSF15, TOR4A, TRANK1, TRAPPC6A, TRAPPC9, TRIB2, TRPM4, TSLP, TSPAN1, UBA7, UBE2L6, UNC13A, UNC5B, USP18, UTS2B, VEGFC, VGF, VWDE, WDFY2, WDR31, WDR86, WFDC2, WNT11, WNT16, WNT6, XK, YBX2, ZBED2, ZBTB18, ZC3H12D, ZDHHC23, ZG16B, ZNF114, ZNF367, ZNF385B, ZNF395, ZNF467
Column: 41586_2022_4598_MOESM14_ESM.xlsx-Extended_Data_Fig_9b-siEZH2_upreg; 41586_2022_4598_MOESM14_ESM.xlsx-Extended_Data_Fig_9c-siEZH2_upreg; 41586_2022_4598_MOESM14_ESM.xlsx-Extended_Data_Fig_9d-siEZH2_upreg

Genes (2333): ABCA1, ABCB1, ABCB9, ABCC2, ABCC6, ABCC8, ABCG2, ABCG4, ABHD17C, ABLIM3, ACADS, ACBD7, ACCS, ACER2, ACHE, ACOXL, ACP5, ACSF2, ACSL4, ACSL5, ACSL6, ACSS1, ACTBL2, ACTL8, ACVR1B, ACVR2B, ACVRL1, ACY3, ADA, ADAM11, ADAM19, ADAM21, ADAM8, ADAMTS10, ADAMTS13, ADAMTS14, ADAMTS2, ADAMTS5, ADAMTS7, ADAMTS8, ADAMTS9, ADAMTSL2, ADAMTSL3, ADAMTSL4, ADAP1, ADARB2, ADCY1, ADD2, ADGRA2, ADGRB3, ADGRD2, ADGRE1, ADGRL1, ADGRL2, ADGRL3, ADM5, ADORA1, ADORA2A, ADPRH, ADRA1D, ADRA2B, ADRA2C, ADRB1, AFAP1L1, AFAP1L2, AFF3, AGAP2, AGBL1, AGPAT2, AGT, AGTR1, AGTRAP, AHR, AHRR, AIF1L, AK5, AKAP6, AKNA, AKR1B10, AKR7A3, AKT3, ALDH3B2, ALDH4A1, ALDH8A1, ALOX12B, ALOX5, ALPK1, ALX4, AMBN, AMBP, AMH, AMIGO1, AMN, AMOT, AMPH, AMTN, ANGPTL2, ANGPTL4, ANK1, ANK3, ANKDD1A, ANKMY1, ANKRD29, ANKRD33B, ANKRD34A, ANKRD34B, ANKRD37, ANKRD6, ANKRD63, ANKS1B, ANKS6, ANO7, ANO9, ANPEP, AP1S1, AP3B2, APBA1, APBA2, APCDD1, APCDD1L, APLF, APOBEC3B, APOBEC3C, APOBEC3G, APOC1, APOE, APOL1, APOL3, APOL4, APOL6, AQP4, AR, ARC, ARHGAP12, ARHGAP20, ARHGAP22, ARHGAP24, ARHGAP26, ARHGAP33, ARHGAP6, ARHGDIB, ARHGDIG, ARHGEF16, ARHGEF25, ARHGEF3, ARHGEF4, ARID3B, ARID5A, ARID5B, ARL14, ARL4C, ARMC3, ARMC9, ARMH4, ARNT2, ARRB1, ARRDC2, ARRDC4, ARSA, ART5, ARVCF, ARX, ASIC1, ASIC3, ASIC4, ASPG, ASPHD2, ASPNAT, ASPRV1, ASS1, ASTN2, ATF3, ATG16L2, ATG9B, ATP10D, ATP1A3, ATP1B2, ATP7B, ATP8B4, ATRNL1, AUH, AVPR1A, AXIN2, B3GALT5, B3GAT1, B3GNT3, B3GNT4, B3GNT7, B4GALNT1, B4GALNT3, B4GALNT4, BAALC, BACH2, BAHCC1, BAIAP2L2, BAIAP3, BAMBI, BARX2, BATF2, BATF3, BBC3, BBLN, BCAM, BCAR3, BCAT1, BCL11A, BCL11B, BCL2L11, BCL3, BCL7A, BCORL1, BDKRB2, BDNF, BEND3, BEX2, BGN, BHLHA15, BHLHE41, BICDL1, BID, BIK, BIRC3, BMI1, BMP8A, BOC, BPIFB4, BRD8, BRME1, BRSK1, BRSK2, BSN, BTBD19, BTG2, BTN3A1, BTNL9, C11orf96, C14orf132, C14orf180, C16orf89, C1GALT1, C1QL4, C1QTNF1, C1QTNF12, C1QTNF2, C1QTNF3, C1R, C1S, C1orf115, C1orf21, C20orf96, C2CD4A, C2CD4B, C2CD4C, C3, C3orf18, C3orf52, C3orf70, C4BPA, C4orf36, C6, C6orf118, C6orf141, C7, CA11, CA12, CA9, CABP7, CACHD1, CACNA1B, CACNA1C, CACNA1E, CACNA1G, CACNA1H, CACNA2D2, CACNB3, CACNG6, CACNG8, CADM2, CADM3, CADM4, CALB2, CALCB, CAMK2A, CAMK2N1, CAMK2N2, CAMKV, CAMSAP3, CAPN5, CARD14, CARD16, CARD9, CARMIL2, CARMIL3, CARNS1, CASKIN1, CASP1, CASP4, CASTOR1, CATSPER2, CAVIN4, CBARP, CBLN2, CBX7, CBY3, CCBE1, CCDC136, CCDC177, CCDC184, CCDC24, CCDC3, CCDC69, CCDC71L, CCDC74A, CCDC74B, CCDC78, CCDC85A, CCK, CCL5, CCM2L, CCND1, CCND2, CCNE1, CCNG1, CCNI2, CCNJL, CCNP, CD101, CD177, CD247, CD274, CD276, CD37, CD40, CD6, CD7, CD74, CDC14B, CDC14C, CDC42EP5, CDH1, CDH11, CDH15, CDH24, CDH3, CDH8, CDK18, CDK5R1, CEACAM1, CEACAM19, CEBPA, CEBPD, CEL, CELF2, CERCAM, CERS1, CERS4, CES3, CETN2, CFAP69, CFB, CFI, CGA, CGN, CGNL1, CGREF1, CH25H, CHD5, CHDH, CHGA, CHGB, CHI3L1, CHN2, CHP2, CHRD, CHRM1, CHRM3, CHRM4, CHRNA7, CHRNB2, CHRNB4, CHST1, CHST10, CHST15, CHST2, CHST6, CIART, CIB2, CIITA, CILP2, CIMAP1B, CIMIP2C, CISH, CITED1, CITED4, CKMT1A, CKMT1B, CLBA1, CLCN6, CLCNKA, CLDN11, CLDN23, CLDN6, CLEC11A, CLEC2B, CLIC5, CLIC6, CLIP2, CLMB, CLMN, CLSTN3, CMKLR1, CMPK2, CMTM3, CMTM7, CMTM8, CNGB1, CNIH2, CNIH3, CNKSR3, CNTFR, CNTNAP3B, COCH, COL13A1, COL15A1, COL17A1, COL18A1, COL1A1, COL20A1, COL23A1, COL24A1, COL25A1, COL26A1, COL27A1, COL2A1, COL3A1, COL4A6, COL5A3, COL6A1, COL6A2, COL6A3, COL6A6, COL8A2, COL9A2, COL9A3, COLGALT2, COLQ, COQ8A, CORO1A, CORO2B, CORO7, COX20, COX6B2, CP, CPE, CPEB1, CPED1, CPLX1, CPLX2, CPNE5, CPNE7, CPPED1, CPXM1, CPZ, CR2, CRABP2, CRACR2A, CREB5, CREBRF, CRIP3, CRMP1, CRYBA2, CSAD, CSF1, CSPG5, CST3, CTAG2, CTBP2, CTHRC1, CTSA, CTSB, CTSF, CTSH, CTSO, CTSS, CTSV, CTTNBP2, CTXN1, CXCL1, CXCL10, CXCL11, CXCL14, CXCL16, CXCL2, CXCL3, CXCL8, CYB5R2, CYBB, CYGB, CYP19A1, CYP1A1, CYP26B1, CYP27B1, CYP2D6, CYP2D7, CYP2S1, CYP2W1, CYP4X1, CYRIA, CYS1, CYSLTR1, CYTIP, DACT1, DAPK1, DAPK2, DBNDD1, DBNDD2, DBX2, DCAF12, DCDC2B, DCHS1, DCHS2, DCLK1, DCN, DDC, DDIT4L, DDN, DENND1C, DENND2A, DEPP1, DEPTOR, DERL3, DFFB, DGAT1, DGAT2, DGKI, DGLUCY, DHDH, DHH, DHRS3, DHX58, DIO3, DIPK1B, DIRAS1, DIRAS3, DISP2, DISP3, DKK1, DLGAP3, DLK2, DLL3, DLX3, DLX4, DLX5, DMBX1, DMD, DMKN, DMP1, DMRT1, DMRTA2, DMTN, DNAAF3, DNAH1, DNAH11, DNAH2, DNAI3, DNAJC22, DNAJC25, DNAJC5G, DNALI1, DOC2A, DOC2B, DOCK3, DOCK4, DOCK6, DOCK8, DOK3, DOK5, DPF3, DPP4, DPP7, DPYSL5, DRAXIN, DRC2, DRD1, DTNA, DTX3L, DTX4, DUOX1, DUOX2, DUSP15, DUSP2, DUSP23, DUSP26, DUSP4, DUSP5, DUSP6, DUSP9, DYRK3, DYSF, DZANK1, E2F8, EBF3, EBF4, EBI3, ECRG4, EDA, EDARADD, EDNRA, EEF1A2, EEPD1, EFEMP2, EFHC2, EFHD1, EFHD2, EFNA2, EFNA3, EFNA4, EFNB1, EFNB3, EGF, EGFL7, EGFLAM, EGR1, EGR2, EGR3, EIF4EBP3, ELFN1, ELFN2, ELK3, ELOVL2, ELOVL3, ELOVL7, EME2, EMID1, EMILIN2, EMILIN3, EMX1, EMX2, EN2, ENC1, ENDOU, ENGASE, ENHO, ENPP1, ENPP2, ENPP4, ENTPD2, ENTREP2, EPAS1, EPB41L4B, EPHA4, EPHA8, EPHB1, EPHB2, EPHB3, EPHB6, EPOP, EPS8L1, ERAP1, ERAP2, ERBB3, ERMP1, ERO1B, ERRFI1, ESPN, ESRRG, ESYT3, ETNK2, ETV4, ETV5, ETV6, ETV7, EVL, EXD3, EXOC3L1, EXPH5, EYA1, EYA2, F12, F2R, F2RL1, FAM107A, FAM110B, FAM110D, FAM111A, FAM124A, FAM131B, FAM131C, FAM163A, FAM167A, FAM171A1, FAM171A2, FAM184A, FAM193B, FAM222A, FAM43A, FAM78A, FAM78B, FAM81A, FAM86B2, FAM89A, FAT2, FAT3, FBLN2, FBP2, FBRSL1, FBXL7, FBXL8, FBXO10, FBXO2, FBXO44, FBXO6, FCGR2A, FCHO1, FCHSD1, FCMR, FDXR, FES, FEZ1, FGD1, FGD3, FGF10, FGF18, FGF5, FGF9, FGFR3, FGFR4, FGL1, FHAD1, FHIP2B, FHIT, FHL1, FHOD3, FIBCD1, FIBIN, FKBP1B, FLI1, FLNC, FLRT1, FLRT3, FLT3LG, FLT4, FMNL3, FMO4, FMOD, FNBP1, FNDC1, FNDC11, FNDC4, FNDC5, FOS, FOSB, FOXA3, FOXD1, FOXD2, FOXD3, FOXF1, FOXF2, FOXO1, FRAT1, FRAT2, FREM2, FRMD4A, FRMD4B, FRS3, FSD1L, FST, FUT2, FYN, FZD1, FZD3, FZD4, FZD7, FZD8, FZD9, G0S2, GAB3, GABARAPL1, GABRA1, GABRD, GABRE, GABRG2, GAD1, GAGE12J, GAL, GAL3ST2, GAL3ST4, GALNT12, GALNT14, GALNT16, GALNT18, GALNT3, GALNT6, GALNT9, GAP43, GAPDHS, GARIN5B, GARNL3, GAS6, GAS7, GASK1A, GATA3, GATA4, GATA5, GATA6, GATM, GBGT1, GBP3, GBP4, GBP5, GBX2, GCNA, GCNT1, GCNT7, GDF15, GDNF, GDPD1, GEM, GFI1, GFRA3, GGT5, GHR, GIGYF1, GIMAP2, GJA3, GJA5, GJB2, GJC1, GJD3, GLB1L2, GLCE, GLDN, GLI1, GLI3, GLI4, GLIS3, GLRA3, GLS2, GMDS, GMPR, GNA14, GNAL, GNAO1, GNB3, GNG13, GNG4, GNPDA1, GOLGA6L10, GOLGA7B, GOLGA8A, GOLGA8B, GPC2, GPC4, GPER1, GPM6A, GPM6B, GPR137B, GPR146, GPR150, GPR153, GPR156, GPR158, GPR160, GPR161, GPR162, GPR20, GPR3, GPR37L1, GPR4, GPR63, GPR75, GPR88, GPRC5B, GPRC5C, GPRIN1, GPRIN3, GPSM1, GRAMD2B, GRAMD4, GREB1, GRHL1, GRID1, GRID2, GRIK4, GRIN2D, GRIN3B, GRIP1, GRIP2, GRK3, GRM2, GRM7, GRM8, GSAP, GSDMC, GSDMD, GSTM1, GSTM2, GSTM4, GUCY1A1, GUCY1A2, H2AC8, H2BC26, H2BC5, HACD4, HAND2, HAP1, HAPLN2, HAPLN3, HAPLN4, HAS2, HAS3, HBA1, HBP1, HBQ1, HCN3, HDAC9, HELZ2, HERC5, HERC6, HES1, HES2, HES4, HES6, HES7, HEY2, HEYL, HHEX, HIC1, HIC2, HID1, HIP1, HIP1R, HK2, HLA-B, HLA-DPB1, HLA-DQA1, HLA-DQB1, HLA-DRA, HLA-DRB1, HLA-DRB4, HLF, HLX, HMCN1, HMGA2, HNF4A, HNF4G, HOMER2, HOPX, HORMAD1, HOXA1, HOXA2, HOXA3, HOXA4, HOXA5, HOXA7, HOXB13, HOXB3, HOXB8, HOXB9, HOXC11, HOXC9, HOXD11, HOXD9, HPCAL4, HPD, HRH1, HRH2, HRH3, HS3ST1, HS3ST3A1, HS6ST1, HSD11B2, HSF4, HSPA6, HSPBAP1, HTR3A, HTR6, HTR7, ICAM1, ICAM5, ICOSLG, ID4, IDO1, IFI16, IFI27, IFI30, IFI35, IFI44, IFI6, IFIH1, IFIT1, IFIT2, IFIT3, IFITM1, IFITM3, IFNGR1, IFNGR2, IGDCC4, IGF2BP2, IGFALS, IGFBP2, IGFBP5, IGFBPL1, IGLON5, IGSF1, IGSF9, IKBKE, IL12A, IL13RA2, IL15RA, IL16, IL17RD, IL17RE, IL18BP, IL18R1, IL19, IL1A, IL1RAPL1, IL1RN, IL20RA, IL21, IL22RA1, IL24, IL27RA, IL2RG, IL32, IL33, IL33R, IL34, IL36R, IL4I1, IL6, IL6R, IL7, ILDR2, INA, INAFM1, INAVA, ING4, INHBB, INKA1, INKA2, INPP4B, INPP5D, INPP5J, INSYN1, IPMK, IQGAP2, IQSEC3, IRAK2, IRF1, IRF2, IRF6, IRF7, IRF9, ISG20, ISLR, ISLR2, ISM1, ISM2, ITGA10, ITGA2, ITGA2B, ITGA4, ITGA7, ITGA9, ITGAM, ITGB2, ITPKA, ITPKB, ITPR2, ITPRIPL1, JAK2, JAK3, JARID2, JCAD, JMY, JPH3, JPH4, KALRN, KANK1, KANK4, KAZN, KBTBD11, KBTBD8, KCNB1, KCNC1, KCNC4, KCND2, KCNE3, KCNE5, KCNH2, KCNH3, KCNH4, KCNIP1, KCNIP2, KCNIP3, KCNJ11, KCNJ12, KCNJ14, KCNJ15, KCNJ2, KCNJ6, KCNJ8, KCNK2, KCNK3, KCNK6, KCNMA1, KCNMB1, KCNN1, KCNQ2, KCNQ4, KCNQ5, KCNS3, KCNV2, KCP, KCTD16, KCTD19, KDELR3, KDM5B, KDM6B, KDM7A, KIAA1958, KIF12, KIF17, KIF21B, KIF26B, KIF27, KIF5C, KIFC2, KISS1R, KIT, KLF15, KLF9, KLHDC7A, KLHDC7B, KLHDC8A, KLHL17, KLHL30, KLHL31, KLHL35, KLK1, KLK10, KLK5, KLK8, KLRG2, KREMEN1, KREMEN2, KSR1, KY, LAMA3, LAMC3, LAMP3, LAPTM5, LARGE2, LAT, LBP, LCAT, LCN1, LCN10, LDB2, LDLRAD3, LEF1, LENG8, LGALS9, LGALSL, LGI2, LGI3, LGR6, LHX1, LHX2, LHX3, LHX6, LIF, LIFR, LIMD2, LIME1, LINGO1, LINGO2, LINGO3, LIPE, LIPG, LLGL2, LMBR1L, LMCD1, LMNTD2, LMO2, LOC728743, LONRF1, LONRF2, LOXL3, LPAR1, LPAR2, LRATD2, LRG1, LRMDA, LRP3, LRP4, LRRC1, LRRC32, LRRC4C, LRRC56, LRRC7, LRRC73, LRRC75A, LRRC75B, LRRC8E, LRRIQ1, LRRN2, LRTM2, LSAMP, LSP1, LSR, LTB4R2, LTBP3, LTBP4, LTF, LY6E, LY75, LYG1, LYN, LYNX1, LYPD1, LYPD6B, LYRM1, LZTS1, M1AP, MACROD2, MAF, MAFA, MAFF, MAGEA1, MAGEA11, MAGED1, MAGI2, MAL2, MALL, MAMDC4, MAN1A1, MAN1C1, MAOA, MAP3K1, MAP3K15, MAP6D1, MAPK11, MAPK13, MAPK15, MAPK8IP1, MAPK8IP2, MAPT, MARCKSL1, MARK1, MARVELD2, MASP2, MAST4, MATK, MATN2, MB21D2, MBP, MCF2L, MCIDAS, MCOLN3, MDFI, MDGA1, MDK, MDM4, MECOM, MEGF11, MEGF6, MEIS3, MELTF, MERTK, MESP2, METRN, METTL27, METTL4, MEX3A, MEX3B, MFGE8, MFSD2A, MGAT3, MGAT4A, MGAT5B, MGP, MICB, MKNK2, MKX, MLLT6, MLPH, MLXIPL, MMD, MMEL1, MMP1, MMP11, MMP14, MMP15, MMP17, MMP2, MMP25, MNX1, MOB3C, MOSPD3, MOV10, MOXD1, MPPED2, MPZ, MPZL2, MRGBP, MRNIP, MROH6, MSS51, MSX2, MT1F, MT1X, MTCL3, MTUS1, MUC12, MUC5B, MVB12B, MX1, MX2, MXI1, MYB, MYCL, MYEOV, MYLIP, MYO1D, MYOM2, MYRF, MYSM1, MYT1, N4BP3, NAB2, NACAD, NADK2, NAIP, NAMPT, NATD1, NAV1, NBPF3, NCALD, NCCRP1, NCOA7, NCS1, NDNF, NDRG2, NDST3, NECAB2, NECTIN1, NECTIN4, NEIL1, NELL2, NEO1, NES, NEU4, NEURL1B, NEURL2, NFASC, NFATC1, NFE2, NFE2L3, NFIL3, NFKB2, NFKBIA, NFKBID, NFKBIE, NFKBIZ, NGFR, NHS, NIBAN1, NID1, NINJ1, NIPAL1, NIPAL4, NKAIN1, NKAIN2, NKD1, NKD2, NKX2-1, NKX3-1, NKX6-1, NMB, NME4, NMUR1, NNAT, NNMT, NOL4L, NOS1, NOS2, NOTCH1, NOTUM, NOVA2, NOXA1, NPAS1, NPC2, NPFF, NPL, NPM2, NPR2, NPTXR, NPY1R, NR0B1, NR1H4, NR2F2, NR3C2, NR5A2, NR6A1, NRARP, NRCAM, NRG2, NRGN, NRIP3, NRROS, NRTN, NRXN2, NRXN3, NSUN7, NT5E, NTN1, NTNG1, NTNG2, NTRK1, NTRK2, NTSR1, NUDT11, NUDT14, NXPH2, NXPH4, NYAP1, NYNRIN, OAF, OAS2, OAS3, OASL, OBP2A, OBP2B, OCA2, OCLN, ODAD2, OGDHL, OGFR, OLAH, OLFM1, OLFM2, OLFML2B, OLR1, OPLAH, OPRL1, OR51E2, OSBPL1A, OSMR, OSR1, OTUB2, OTUD3, OTUD7A, OTULINL, OTX1, OVCH1, OVOL2, P2RY11, P2RY2, PABPC1L, PADI2, PAEP, PAG1, PAGE1, PAK1, PAK6, PALD1, PALM2AKAP2, PALM3, PAMR1, PAN2, PANK1, PANX2, PAQR5, PAQR6, PAQR8, PAQR9, PARD6G, PARM1, PARP10, PARP12, PARP14, PARP8, PARP9, PAX9, PBX4, PCDH1, PCDH20, PCDHB10, PCDHB11, PCDHB12, PCDHB15, PCDHB16, PCDHB2, PCDHB4, PCDHB5, PCDHB6, PCDHB7, PCDHB8, PCDHB9, PCDHGA10, PCDHGB1, PCDHGC3, PCED1A, PCK1, PCOLCE, PCSK1, PCSK2, PCSK4, PCSK5, PCSK6, PDCD1, PDCD1LG2, PDE1B, PDE4A, PDE5A, PDE6B, PDE9A, PDGFA, PDGFB, PDGFD, PDGFRA, PDIA2, PDIK1L, PDK4, PDP1, PDZD4, PDZK1IP1, PECAM1, PELI1, PERM1, PGBD5, PGCKA1, PGF, PGGHG, PHETA1, PHF21B, PHLDA1, PHOSPHO1, PHYHD1, PI15, PI3, PIANP, PIDD1, PIERCE1, PIGR, PIK3AP1, PIK3CD, PIK3R1, PILRB, PIM1, PIP5K1B, PIP5KL1, PITX3, PIWIL4, PKHD1L1, PKIB, PKIG, PKP1, PKP2, PLA2G3, PLA2G4C, PLA2G6, PLA2G7, PLAAT1, PLAAT4, PLAT, PLCB2, PLCG2, PLCH2, PLCL2, PLEKHA4, PLEKHA6, PLEKHF1, PLEKHG1, PLEKHG4B, PLEKHG5, PLIN2, PLIN4, PLIN5, PLK2, PLK3, PLLP, PLPP3, PLPPR3, PLPPR5, PLVAP, PLXDC1, PLXNA2, PLXNA4, PLXNB1, PLXNC1, PNISR, PNMA8A, PNMT, PNPLA5, PNPLA7, PODXL2, POLR1C, POSTN, POU3F1, POU3F2, PPARA, PPARG, PPARGC1B, PPDPFL, PPFIA2, PPFIA3, PPFIA4, PPFIBP2, PPM1E, PPM1J, PPM1L, PPP1R13B, PPP1R14C, PPP1R15A, PPP1R3B, PRAG1, PRDM1, PRDM13, PRDM16, PRDM6, PRDM8, PRICKLE1, PRICKLE2, PRKAR2B, PRKCD, PRKCG, PRKCH, PRKCQ, PRKD1, PRKG1, PRKX, PRLR, PROCR, PROK2, PROM1, PROM2, PROSER2, PRR15, PRR16, PRR22, PRR5, PRR7, PRRG2, PRRT2, PRRT3, PRRT4, PRRX1, PRRX2, PRSS12, PRSS35, PRSS56, PRTG, PSD, PSME1, PSTPIP2, PTBP2, PTCH1, PTCH2, PTCHD4, PTGER2, PTGER4, PTGFR, PTGFRN, PTGS1, PTGS2, PTH1R, PTHLH, PTK7, PTN, PTP4A3, PTPN13, PTPN3, PTPRCAP, PTPRE, PTPRG, PTPRH, PTPRO, PTPRU, PTPRZ1, PTX3, PVRIG, PXK, QPRT, RAB11FIP4, RAB15, RAB17, RAB20, RAB29, RAB36, RAB3IL1, RAB42, RAB6B, RAC2, RADX, RAET1L, RALGAPA2, RALGDS, RAMP1, RAMP2, RANBP17, RANBP3L, RAP1GAP, RAPGEF3, RAPGEF4, RAPGEF5, RARB, RARRES2, RASAL1, RASD1, RASD2, RASEF, RASGEF1A, RASGEF1B, RASGEF1C, RASGRF2, RASGRP1, RASGRP2, RASL10B, RASL11A, RASL11B, RASL12, RASSF10, RASSF2, RASSF5, RASSF6, RASSF9, RBM20, RBM38, RBP4, RBP5, RBP7, RCAN2, RCAN3, RCN3, RCOR2, RDH10, RDH5, REC8, REEP2, REEP6, RELB, RELN, RERE, RESF1, RET, RFTN1, RGL4, RGMA, RGS10, RGS11, RGS12, RGS14, RGS16, RGS17, RGS7, RHBDF2, RHBDL3, RHEBL1, RHOBTB1, RHOBTB2, RHOQ, RHOU, RHOV, RHPN1, RIGI, RILP, RILPL2, RIMBP2, RIMS1, RIMS3, RIMS4, RIPPLY2, RMDN2, RND1, RND2, RNF122, RNF125, RNF138, RNF144A, RNF144B, RNF145, RNF152, RNF175, RNF207, RNF224, RNF24, RNF39, RNF43, RNF44, ROBO2, ROBO3, ROPN1L, RORA, RPL36A, RPRML, RPS6KA5, RRAD, RRAGD, RSAD2, RSPH9, RSRP1, RTKN, RTL5, RTN1, RTN2, RTN4R, RTN4RL1, RTN4RL2, RTP4, RUNDC3A, RUNDC3B, RUNX2, RUNX3, S1PR3, SACK1B, SALL2, SALL4, SAMD14, SAMD9L, SAP25, SARDH, SAT1, SATB1, SBK1, SBSPON, SCAMP1, SCAMP5, SCARA5, SCARF2, SCG2, SCML2, SCN1B, SCN5A, SCN8A, SCN9A, SCNN1D, SCUBE1, SCUBE3, SDC3, SDK1, SDK2, SDR16C5, SEC31B, SECTM1, SELENON, SELL, SEMA3G, SEMA4B, SEMA4C, SEMA4D, SEMA4G, SEMA5B, SEMA6A, SEMA6B, SEMA6C, SEMA7A, SERHL2, SERINC2, SERINC4, SERPINA1, SERPINA5, SERPINF1, SERPINF2, SERPING1, SERTAD4, SESN1, SETBP1, SEZ6L2, SFRP2, SGK1, SGSM1, SH2B2, SH2B3, SH2D2A, SH2D5, SH3BGRL3, SH3GL3, SH3RF3, SH3TC1, SHANK2, SHANK3, SHC3, SHC4, SHF, SHFL, SHISA2, SHISA3, SHISA4, SHISA5, SHISAL1, SHISAL2A, SHOC1, SHOX2, SHROOM2, SIDT1, SIMC1, SIPA1L2, SIRPA, SIX3, SKOR1, SLC10A4, SLC12A5, SLC12A7, SLC14A1, SLC15A3, SLC16A10, SLC16A12, SLC16A2, SLC16A6, SLC16A9, SLC17A7, SLC17A9, SLC19A3, SLC1A2, SLC1A3, SLC22A1, SLC22A17, SLC24A3, SLC25A27, SLC25A34, SLC25A45, SLC25A48, SLC25A53, SLC26A1, SLC27A1, SLC27A6, SLC29A2, SLC29A3, SLC29A4, SLC2A11, SLC2A4, SLC2A6, SLC30A3, SLC31A2, SLC35D3, SLC35F1, SLC35G6, SLC37A3, SLC38A3, SLC43A1, SLC44A5, SLC45A1, SLC4A11, SLC4A3, SLC4A8, SLC52A1, SLC60A1, SLC68A1, SLC6A12, SLC6A17, SLC6A20, SLC7A8, SLC8A2, SLC9A3, SLC9A5, SLCO1C1, SLCO4A1, SLCO5A1, SLIT1, SLIT2, SLIT3, SMAGP, SMIM3, SMO, SMOX, SMPDL3B, SNAPC4, SNCAIP, SNED1, SNN, SNX22, SOBP, SOCS1, SOCS2, SOD3, SOHLH1, SORBS1, SORCS2, SOWAHA, SOX15, SOX2, SOX6, SOX7, SP5, SP8, SPAG4, SPAG8, SPARCL1, SPATA13, SPATA2, SPATA2L, SPDYE5, SPEF2, SPINK5, SPINT1, SPN, SPNS2, SPNS3, SPOCK1, SPOCK3, SPRED2, SPRY1, SPRY2, SPRY4, SPTA1, SPTB, SPTBN4, SRC, SRCIN1, SRGAP3, SRPK3, SRPX, SRRM3, SSBP4, SSC5D, SSH3, SSX1, ST3GAL5, ST3GAL6, ST6GAL1, ST6GALNAC6, ST8SIA1, ST8SIA6, STAP2, STARD10, STARD9, STAT5A, STC1, STEAP1, STEAP1B, STEAP2, STEAP4, STING1, STK11, STK32B, STK35, STMN3, STOX1, STRA6, STX1B, STXBP6, SULF1, SULF2, SULT1E1, SULT4A1, SUSD2, SUSD4, SVEP1, SYCP2, SYN1, SYNE3, SYNGR1, SYNGR3, SYP, SYPL2, SYT10, SYT15, SYT2, SYT4, SYT7, SYTL1, SYTL2, TACR1, TAF4B, TAL1, TAPBP, TAPBPL, TBC1D30, TBC1D8, TBKBP1, TBX1, TBX15, TBX2, TBX3, TBXAS1, TCAF2, TCEA3, TCF4, TCF7, TCF7L1, TCP11L2, TECTA, TENM4, TENT5C, TERT, TESC, TESK2, TEX10, TEX13B, TEX15, TFAP2C, TFAP2E, TGFA, TGFBR2, TGIF2, THBS2, THEMIS2, THRB, THSD1, TIAM1, TIGD3, TIMP1, TINCR, TIPE3, TJP3, TLCD3B, TLDC2, TLE1, TLE2, TLE4, TLR1, TLR2, TLR3, TLR4, TM2D3, TM7SF2, TMC5, TMC6, TMC8, TMCC3, TMEFF1, TMEFF2, TMEM100, TMEM119, TMEM121, TMEM132E, TMEM145, TMEM150A, TMEM150C, TMEM151A, TMEM156, TMEM171, TMEM176A, TMEM176B, TMEM190, TMEM198, TMEM200A, TMEM200C, TMEM233, TMEM255B, TMEM37, TMEM51, TMEM52, TMEM52B, TMEM54, TMEM86A, TMEM91, TMEM98, TMOD1, TMSB15A, TMT1B, TNC, TNFAIP3, TNFRSF10C, TNFRSF11A, TNFRSF14, TNFRSF18, TNFRSF1B, TNFRSF21, TNFRSF25, TNFRSF4, TNFRSF8, TNFRSF9, TNFSF10, TNFSF11, TNFSF12, TNFSF14, TNFSF15, TNIK, TNIP1, TNIP3, TNNT1, TOR2A, TOX2, TP53I11, TP73, TPPP, TPPP3, TPRG1, TPSG1, TRAF1, TRAF3, TRANK1, TRIB1, TRIB2, TRIL, TRIM17, TRIM22, TRIM41, TRMT9B, TRPA1, TRPC3, TRPM3, TRPM4, TRPM8, TSC1, TSHZ3, TSLP, TSNARE1, TSPAN11, TSPAN18, TSPAN33, TSPAN5, TSPAN7, TSPAN9, TSPOAP1, TSSK3, TTC21A, TTC22, TTC39A, TTC39B, TTPA, TTYH2, TUBA3C, TUBB2B, TVP23A, TWIST1, TYMP, TYRP1, UBA7, UBASH3B, UBE2E2, UBE2L6, UBE2QL1, UBXN11, UCP1, UGCG, UGT1A7, ULBP1, ULBP3, UNC13A, UNC5A, UNC5B, UNC5C, USH1G, USP18, USP21, USP31, USP49, UST, VAMP1, VANGL2, VASH1, VASH2, VCAM1, VEGFC, VGF, VGLL2, VGLL4, VIPR1, VIT, VPS37D, VSTM2L, VTN, VWA1, VWCE, WASF3, WBP1, WDR27, WDR35, WDR86, WDR90, WFDC2, WIPF3, WLS, WNK2, WNK3, WNT10B, WNT11, WNT2B, WNT5B, WNT6, WT1, WTIP, XAF1, XKR6, XYLT1, YBX2, YPEL2, ZAR1, ZBTB16, ZBTB18, ZBTB39, ZBTB46, ZBTB7C, ZC3H12D, ZCCHC12, ZCCHC18, ZDHHC11, ZDHHC14, ZDHHC23, ZFP36L2, ZFP37, ZFP92, ZFPM2, ZFTA, ZFYVE9, ZG16B, ZHX2, ZIC1, ZIC5, ZMYND10, ZNF114, ZNF276, ZNF287, ZNF300, ZNF354A, ZNF385A, ZNF395, ZNF433, ZNF442, ZNF462, ZNF467, ZNF485, ZNF516, ZNF521, ZNF563, ZNF577, ZNF608, ZNF618, ZNF649, ZNF670, ZNF710, ZNF783, ZNF799, ZNRF1, ZNRF3, ZPLD1, ZSWIM4
Column: 41586_2022_4598_MOESM14_ESM.xlsx-Extended_Data_Fig_9b-RING1A-_-_siRING1B_upreg; 41586_2022_4598_MOESM14_ESM.xlsx-Extended_Data_Fig_9c-RING1A-_-_siRING1B_upreg; 41586_2022_4598_MOESM14_ESM.xlsx-Extended_Data_Fig_9d-RING1A-_-_siRING1B_upreg

Genes (157): ACE2, ADAM12, ADAMTS16, ADAMTS18, ADM, AKAP12, ALDH1A2, ALPK2, ANGPT2, ANKRD1, ANXA3, ARID5B, BCL2, BEST1, BMP5, BMPER, C1QTNF1, C2CD4A, C6orf141, CACNA1C, CACNG5, CALCB, CCBE1, CCN2, CDH1, CDH10, CDK15, CDX2, CEMIP, CFAP61, CLIC5, CLSTN2, COL12A1, COL8A1, CPED1, CRIM1, CRTAC1, CUX2, CXCR4, CYP4X1, DHRS2, DKK1, DLL4, DUSP4, DUSP6, EDN1, EGR1, EGR3, ENC1, ETV1, ETV4, ETV5, FAT3, FGF13, FILIP1L, FLT1, FOLH1, FOS, FOSL1, FOXB1, FOXQ1, FREM1, FREM2, GADL1, GATA6, GDF15, GDNF, GLDN, GPRC5A, GREM2, GRM3, HOXA10, HOXA3, HOXA4, HOXA5, HOXB5, HOXB6, HOXC6, IGFBP3, IGFBP7, IL15, INSM1, LBH, LGALS9, LGR5, LRRTM3, LTC4S, LUZP2, MAFF, MAP3K7CL, MINDY3, MME, MSX2, MYOD1, MYOM2, NEFH, NEFM, NGF, NHLH2, NLRC5, NMRK2, NPIPA1, NPTX2, NTF3, NTNG1, NTRK1, NWD2, PCDH10, PDE4B, PDE7B, PDLIM3, PEAR1, PHLDA2, PIK3R5, PLXNA4, PMAIP1, PRDM1, PRDM16, PTF1A, RARB, RASEF, RASGRF1, RASSF9, RBMS3, RCAN1, RGS4, RNF43, RPRM, SALL4, SCHIP1, SELENOP, SEMA3C, SGK1, SHC2, SLC13A4, SLC2A3, SLC7A8, SMPD3, SNAI2, SOX11, SPRY4, STMND1, STRA6, SYNPO2, TES, THBS1, TLL1, TLR3, TMEM132E, TRAPPC3L, TRIM7, TRPM3, TUBA8, VSNL1, VWA2, ZDHHC15, ZNF608
Column: 41586_2022_4598_MOESM11_ESM.xlsx-Extended_Data_Fig_6l-NOL9_KD_upreg

Paper: PMC8986528 (part 2 of 7)
